Source: Rummagene, which extracts columns of genes from supplementary tables. Genes are given as human symbols even where the study used another organism, and not in the table's order.

Genes (10): ATP5PF F10 F11 F12 F2 F3 F5 F7 F8 F9
Column: 13068_2014_140_MOESM1_ESM.docx-0-F

Paper: PMC4189746
